Gene lists read by software from the paper's tables and supplementary files (Rummagene). Names were converted to human gene symbols, whatever the organism studied; row order is not kept.

Genes (147): IGFBP5, STK11, MMP3, GLI3, DKK1, LEFTY2, CDK3, STC2, NEDD4L, NTRK3, BCL6, IFITM5, FXN, MTOR, HNRNPA2B1, BCL2L1, SMAD7, PTP4A1, ZNRF3, PIM3, GRB2, ANG, IL4, PUM1, BBC3, GAPDH, DAB2, HES1, EMP3, MDM2, RASSF1, RECK, ATG16L1, ITGB8, SKP2, SNAI1, IRF7, SPHK1, CD151, MTHFR, TWIST1, MTA1, PSMD10, ROCK1, AKT2, TGFA, NFIB, SLC34A2, SNAP25, HMGA2, IRF9, TXNIP, RAD23B, FOXQ1, AMFR, CXCL8, MFN2, SP1, PDCD4, SLC2A4, ACTB, FOXA1, SNAI2, VIM, TP53INP1, CDC42, GPC1, MGMT, PURA, MCL1, CCND2, NFKBIA, CDH2, TNFAIP1, FBXO32, YAP1, BACE1, LEFTY1, TFCP2, CTBP1, JAK1, TGFBR2, MET, NAA10, PTEN, CDK4, CCND1, RHOC, INPP4B, ABCA1, RPS6KA4, PDHA1, PTBP1, COTL1, FOXO3, TCF3, ZBTB2, FGFR1, ETS1, FASLG, PUM2, RAD52, APOA5, MAP3K8, PIK3CA, MAPK9, RAB11FIP1, SIRT1, FOXC1, STAT3, CYC1, KAT2B, IL6, CDKN1A, TP53, FZD7, HNF4A, ZBTB4, CCNG2, ABCB1, RGS5, NOVA1, E2F1, CDK6, VEGFA, IQGAP1, WNK1, SRCIN1, AMD1, STMN1, CD44, LATS2, FOXM1, HIF3A, PPARGC1A, RHOA, MITF, PTGER2, PPM1F, PHLPP2, FLOT1, TUSC2, GIT1, BTG1, CYLD, RABEP1, MBD2
Column: DataSheet_1.xlsx-Table_S9-Unnamed_1
Caption: and molecular characteristics of the samples included in the current study are provided in **Supplementary Tables S1**  Click here for additional data file

Paper: PMC8387102
